Paper: PMC8421267 (part 2 of 2)
Source: Rummagene, which extracts columns of genes from supplementary tables. Genes are given as human symbols even where the study used another organism, and not in the table's order.

Column: JCB_202106115_DataS2.xlsx-B_GOLPH3_3L_vs_COPI_proteome-Gene_Name
Genes (822): VTI1A CERS2 RPS5 VAMP3 MGAT4B IGFBP7 C15orf61 ECSIT MAN1A2 IQCB1 TRABD RBM26 RPL23A MGAT1 DDOST ABCB10 NDUFA5 RAB7A BRAT1 CTNNB1 SLC25A19 ATP5MF COXFA4 ARCN1 FAM162A MGAT5 PNPLA8 HM13 B4GALT1 C1GALT1C1 RABL3 NCSTN BRI3BP TMX1 DNAJC13 NOC4L ZDHHC13 MGAT2 WHR1 CYP2U1 OSTC TBC1D10B DIPK2A PHKA1 SLTM TAMM41 SLC35C1 ZFPL1 IRS4 INTS1 TMEM165 ARL6IP6 GPRC5C ABCB7 NUP205 YIPF6 DPM1 ACTB NDUFAF3 FASTKD4 CTSD EBAG9 PACC1 OTULINL TUBB4B SLC35E2B COX5A HNRNPC DHX36 RPS29 NCAPG2 OCIAD1 ACSL4 SLC30A5 IQGAP3 PDIA3 APMAP YBX3 OXA1L SSR3 SPTLC1 AGPAT1 NDUFB10 TSKU XPOT B4GALT4 GANAB RAB2A FAM3A DDX5 NDUFA9 GPX8 SERPINH1 SNAP23 CYP2S1 EXTL3 RBMX CYC1 SNX25 CISD2 NT5DC2 PXMP4 POLR2H C5orf15 RAB10 GLCE NDUFB2 ATP2A2 TRIP13 NPTN MOGS ERH KPNA2 COX6C ATAD1 PDS5A YIPF5 TMEM201 ERMP1 SEC62 PGRMC1 AGTRAP MRPL4 EXT2 ESYT2 CHPT1 AP2B1 NUCLEOLIN PIGU PHKB GXYLT2 PLOD2 NPM1 ATP5PB EIF2AK2 NUDC LETMD1 TCTA PTPMT1 MISO1 IPO9 GALNT3 SURF4 SMIM1 POR FAM241B ATAD3B VWA8 NFS1 SF3B2 TPP1 NRM LPAR1 PRAF2 SLC3A2 TMED7 RAB6A CNNM3 UQCRC1 TARBP1 TMEM161A IFITM1 PYCR1 GOSR1 EXOG ATP1A1 SEC22B CYB5R3 DNAJC25 VAPA ATP2C1 SFT2D2 PDIA6 GLT8D1 SNX14 MTDH RPS19 YIPF4 TMEM97 SCCPDH EI24 C1GALT1 TNFRSF10D SNRPD2 PIGT CPSF6 NDUFV2 SLC19A1 GALNT12 LMBR1 MFN1 MYH10 RUVBL1 B4GALT7 NOC3L WASHC4 HMOX1 FDFT1 SFT2D3 TPST2 CSNK1E CCDC167 ACE NDUFS2 PGS1 SIGMAR1 IGSF8 PPM1L ADGRL2 PIGS ATP5PO CALU XXYLT1 HS2ST1 CEBPZ CSNK1D NUCB2 ARL10 MMS19 SLC27A4 GXYLT1 XYLT2 STEAP2 CANT1 GADD45GIP1 GNB4 TMEM35A AURKB MRPL12 DGAT1 TUBB STXBP3 FAU EDIL3 SLC30A7 TOMM20 COG2 RAB32 VAMP2 HSPA5 XPO5 ARMCX3 TXNDC5 MTARC2 DARS2 LNPEP ATM GNPTG TRAM1 ACAD9 ATP6V0D1 UGT8 COA1 DCAKD H3-3A HACD3 NDUFC2 FIS1 SNRPC DNAAF5 TMEM41B UNC93B1 TP53I11 SLC25A5 SPTLC2 RAB5B CDK5RAP2 B3GAT3 RPL32 PPIB STX8 NOP9 FADS2 LPCAT4 SLC27A3 POMGNT1 CLU SLC35B2 MYADM RPS16 TNFRSF10B TMEM115 SLC1A4 SYNE2 PDF LMF2 ATP2B1 HELLS NUDT21 UTP20 MYO19 RPN2 LMBRD1 MON2 LSS ATAD3A UQCRC2 VTI1B NDUFB4 ADAM9 NDUFB9 TMEM167A ALG3 IER3IP1 ATL2 GDAP1 NOP14 MMP15 FUT8 GGCX SLC46A2 DNAJB12 STX7 LMBRD2 RAB14 HLA-A GOLM2 MYH9 DNAJB6 RAB18 RPS18 TMEM11 ELOVL5 SF3B3 PTTG1IP VKORC1L1 RNF126 COPG2 TM9SF3 PREB RPL38 SGPL1 SSR1 CAV2 SETD9 RPL29 NUP93 TYK2 HNRNPD ATL3 DNAJA4 P2RX4 RPL10 DSE TMED1 B4GALT5 BCKDK CLPTM1 GOLGA5 GOLGA2 LMAN1 LETM1 AAAS LDHB ABHD12 DHODH PARP16 ADCY6 FAM3C CERS1 BCS1L PEX16 COPB1 YWHAG YBEY TECR RPN1 TMED10 SYMPK PEX11G NUP188 CUX1 ITGB1 TMED9 STX10 RETREG3 GPR107 PXMP2 OPA3 MPC1 ADGB YME1L1 NCAPG KIAA2013 XPO6 EXT1 REEP5 MRI1 ABCB6 ALG12 RPS25 PPP2R5C MED23 OPA1 B3GALT6 MRPS23 BPNT2 TMEM192 STEAP3 ITGB5 SLC16A1 YIPF3 ATP1B1 CAND2 RFC3 TRAPPC10 HSPH1 RHBDD1 TTI2 TM9SF1 MCAT SSBP1 SLC38A2 RPS27 SCD TUBB8 UGGT2 TBL2 DHCR24 RAB1B GOLPH3 TELO2 GRSF1 MAP7D1 MANEAL P4HB LTN1 SORT1 TENM3 COPE THEM6 GALNT6 SEC61B GNAI1 SMOC1 QSOX2 PTGFRN PTK7 FOCAD TM9SF4 LYRM4 NCAPD3 TIMELESS GLB1L2 NDST1 RAB5C SCAP CDK1 SELENOH TBC1D10A NDUFS8 SLC25A1 L1CAM HIGD2A ATP6AP1 SLC30A6 TMED4 PHB1 PGRMC2 STX12 GNPTAB HSD17B12 SGMS1 SLC43A3 SMPD4 STX18 WWOX LMAN2L GPAT4 ST3GAL4 SYNE3 PXYLP1 PPP2R5D LPGAT1 RPSA CIAO2B ERP44 SCO1 GALNT7 NUCB1 SF3B6 LDLR MYO1E IPO5 RTRAF TTI1 UBIAD1 SGMS2 FAM20B SLC25A11 HIGD1A IGF2BP1 EFNB1 TEX10 MTOR AXL IMMT GALNT16 UNC50 RPL36 SCAMP3 FKTN SLC35A2 RCN1 PHB2 CTNNA1 PGK1 MAN2A1 EHD1 LPCAT1 SLC1A5 CANX ADAM10 GOLIM4 RPLP2 FANCA MAN1C1 GOSR2 ALDH3A2 GALNT10 SRP14 TMPO PIGK AFG3L2 SLC25A6 RAB21 FAR1 FAM174A CCDC126 MAGED2 CLPB NSUN5 PIEZO1 VDAC2 PGAP4 SPPL2B CNOT9 TMED3 FANCD2 NUP107 STX4 SLC25A4 SLC35E1 ABCD3 DGKE TIMMDC1 MRPS34 FKRP LPL SLC39A14 ARL6IP5 RDH14 GALNT1 TMCO1 PON2 SRPRB MSH6 NDC1 DHRS13 ATP5PD RAB11B CDS2 COQ8B ERGIC2 COX20 ENPP1 TOMM70 H2AC6 GOLT1B DHRS7B ENDOD1 B4GALNT3 EPHX1 NDUFB6 PSAP TPBG SF3B1 B4GAT1 CIAO1 ERGIC1 CLINT1 COPG1 CIB1 NDUFA13 LEMD3 MYOF TM9SF2 DDX17 CHST12 IPO4 NOC2L VKORC1 PISD HROB SLC35F2 GLG1 DHCR7 ZNF787 TOR1AIP1 LETM2 AGPAT4 UQCR10 TMEM168 VAMP4 CYFIP1 CUL7 UXS1 NCAPD2 TMEM87A MAN2A2 TMEM106B ATP7A LAMP2 FAF2 ERG28 NDUFB5 NAMPT UQCC2 AP2A1 MRPL10 CXCR4 LMAN2 XPO1 GOLGB1 KPNB1 COPB2 MTARC1 COMTD1 QPCTL TBCD VDAC1 MGAT4A EMD ITGB6 MANEA TUBB4A ENTPD4 SLC25A3 GCNT1 RBM27 SCD5 CDC42 RER1 SLC25A17 RPL23 DROSHA GALNT2 DNAJC19 RAB1A PEX3 AGK RABAC1 SCFD1 ATP5F1A MAGT1 MRPS28 KDELR1 UBE3C SEC61A1 ATP6V0A1 NAT14 CD70 LTAP1 ECE1 ST3GAL1 ARL6IP1 MMS22L GPR108 COA3 ITGA6 VAMP8 TNPO3 FAM177A1 SDF4 COPZ1 RTN3 UNC45A IGF1R CEP192 ESYT1 OGFOD3 RPL10A ATP6V0A2 KIAA0319L HNRNPM CPD PDS5B CALR PHKG2 UQCRQ CNEP1R1 NLRX1 YIF1B TUBB2B YWHAH CHPF2 CSGALNACT2 REEP2 TMEM33 SLIRP U2AF1 GOLM1 COQ8A EGFR ELOVL1 HNRNPH1 LGALS3BP NDUFA8 ROBO1 USP22 RPS3A TMEM43 SCAMP4 NDUFAF4 MAN1B1 PNPLA6 INTS3 PTDSS2 CHP1 TGOLN2 EXD2 CHLSN AURKA NGDN NIPBL MAOA RTN4 CHST14 ATP5F1B B4GALT3 ARFRP1 TMED2 PRDX1 KNOP1 NCBP2AS2 RHOT1 NDUFB7 DDRGK1 LEMD2 CLPTM1L COX15 SERINC1 ITGA3 AP1G1 HAX1 ZC3H4 ALG9 SLC30A9 BYSL NSDHL UQCC1 LRRC59 TIMM8A RFT1 ACTN4 SMIM20 STT3A AAR2 YIF1A HNRNPAB ALG1 SLC35F6 RTCB BRF1 STX5 GPAA1 MRPL17 SELENON SCARB1 CGREF1 SKIC3 DSP STOML2 PHGDH RPS12 BCAP31 STRBP ATP5MK TMEM245 FHIP2A BET1 CPT1A ERGIC3 RAB5A PPP6R3 YWHAB ATG9A PAM16 TIMM50 LRCH4 TIMM13 NDUFB11 RIF1 SCO2 GCN1 ITGA2 COPA GNAZ SLC12A4 TMED5 LDHA TPST1 DRAP1 LTV1 CNIH4 MRPL11 RRP12 PI4K2A C6orf47 SUN2 UST SSR4 SLC1A3 ZW10 NDUFS3 ATP5F1C ACSL3 MRPL40 IPO11 MYBBP1A NDUFS1 TMEM109

Column: JCB_202106115_DataS1.xlsx-A_Raw_Data-T_Gene_names; JCB_202106115_DataS1.xlsx-B_Figure_1a-T_Gene_names
Caption: simplicity, and all of the subunits of the COPI coat (Fig. 1 A and **Data S1**)  lists GST affinity chromatography data for GOLPH3 and GOLPH3L  Click here for additional data file
Genes (891): SF3A1 CHST14 RACK1 C1QBP RPS17 ZW10 PIEZO1 YWHAE METTL26 TUBB2B STAU1 GALNT16 B4GALT5 RPS11 SEC61B RPS4X SSR4 PABPC4 NDUFS8 ILF3 ITGA6 TRIP13 NSUN2 PES1 HSPA8 GALNT3 FAM162A HS2ST1 DARS1 HNRNPC TBCD GSTP1 ITGB1 RPL35 NDUFS2 SERINC1 ACTB LPCAT4 CCT3 CLPTM1L TFCP2 XPOT AP2B1 DYNC1I2 TMEM167A MPC1 UGGT2 RABL3 P4HB MANEA NONO WWOX EBAG9 EEF2 DCAKD GDAP1 FHIP2A IER3IP1 AGK CCDC126 RPL3 ATP2A2 HNRNPD TUBB8 TUBB6 GSTCD TMEM201 NDUFB10 RPLP1 RPS28 DDX21 ADAMTS1 TBL2 H1-10 SGPL1 EIF3A DDX18 NDUFS3 RPS29 HADHA CPT1A XPO1 TRIM25 LRPPRC COPA ADCY6 RPL29 PXYLP1 PEX11G HSD17B10 ALG9 CNNM3 GTF2I GLB1L2 NAT10 RFC3 LMBRD1 CTPS1 TTI2 FKRP HSPA4L PNPLA8 SRP14 SRP68 SNRPA1 B4GALNT3 SRSF5 RPS14 QPCTL CHCHD1 RPL10A VAPA SMC4 PARP1 EXOG PLOD1 SCO2 OGFOD3 UBE3C COPE UST LPAR1 SUB1 CNOT9 FAM114A2 TPR ABHD12 RPN2 INTS1 TSFM YME1L1 XRCC6 PTTG1IP RDH14 SPTLC2 KPNA3 ARMCX3 CCT2 DDX1 NGDN NCAPG2 FAM174A SLC27A3 LMBR1 RPS21 RPL11 TOMM20 ABCF1 PEX3 B3GAT3 ARCN1 CSDE1 NUDC KARS1 NHERF2 RPS23 CAND1 DAP3 DNAJC10 EXT2 RPL6 EIF3B GHDC SNX14 DHX15 TPST2 ARFGEF2 GPD2 IPO5 YBX1 ELOVL5 DDX50 PPP2R1A DPM1 VAMP3 RPS12 COA1 MYO1D NME2 COX20 SETD9 SERBP1 RTCB ELAC2 DDX54 STX12 ATP2B1 NIPBL SLC1A5 LDHA TIMMDC1 GNL3 GOLM2 NCBP2AS2 ACTG1 RAD50 SRRM1 NPTN PRPF31 HNRNPM GATC ATP5F1B TAMM41 DDB1 PDIA6 VCP VAMP2 TNPO3 RFT1 SPPL2B UQCRC2 SRSF4 VARS1 SSR1 FIS1 EZR ATAD3B EEF1G DCTN1 TUBB THUMPD1 TRMT1 XRCC5 NME4 PISD PDHA1 RPL19 TUBB4B H1-2 SLC39A14 PTGFRN HADHB MSH6 ALDH3A2 PREB MRPS27 SNRPD3 NEMF PRKDC MCM4 OSTC BRAT1 GOLPH3 MYH9 P2RX4 COPG1 NT5DC2 CSNK1E RTRAF DHCR24 RBM39 YWHAH NCSTN DNAJC19 EXOSC10 CDK5RAP2 NOP14 HACD3 ABCB10 PIGK EEF1D UFL1 RBMX HNRNPH2 SMARCA5 RPS15A HNRNPDL NUP205 HSP90AB1 WDR4 EIF4A3 TIMELESS TMEM11 VAMP8 MOGS GOSR1 MRPS28 FLNA CYB5R3 CDC5L PTPMT1 PARP16 CAD ERH HSD17B12 AAMP PABPC1 YIPF3 RPL10 HNRNPK MTHFD1 CDS2 SLC25A1 CUX1 RPS15 IPO4 U2AF1 ATP5F1A AAAS GOLPH3L TSLIG3A XPO5 SF3B2 NDUFAF3 ARL6IP1 GRSF1 MSN RPS27 PGRMC2 TM9SF4 ATAD3A SCO1 TCP1 GOLGB1 HSPD1 MTREX TMEM245 RPSA HP1BP3 ITGB6 B3GALT6 MRPL17 RPL5 STT3A TMEM33 COMTD1 MYBBP1A IPO11 DNAJA3 ATP5MK C15orf61 NUCLEOLIN VDAC2 LETM1 RPL14 SFPQ LEMD3 COG2 COX6C DYNC1H1 CHP1 RPL26 YBX3 FAR1 RBBP7 VTI1B GNB1 SURF4 HNRNPH1 TTI1 KPNA2 SLC35E1 PABPN1 PIGU TTC21B TUBA8 RPS8 VDAC1 DNAJA1 NDUFA8 PHGDH FAM20B MDK NAP1L4 SCCPDH RPL18 GOLM1 CREB1 GNPTAB SF3B3 PDF EFNB1 PRDX1 POLR3B SHMT2 QRSL1 LMBRD2 AP2A1 SLC25A17 CERS2 LMAN2 TPST1 TRMT5 FANCI SLTM HNRNPH3 RPL24 ADGRL2 SFT2D3 IARS1 XPO6 PGAP4 RPL7A DHRS7B GALNT2 IRS4 RPS5 POLR1C LMNB1 MRM3 CCT7 PRPSAP1 BRI3BP ESYT2 NDUFB9 SYNE2 MAN2A2 SLIRP MACROH2A1 ATP5PB PTK7 RPL12 TRAM1 FASTKD4 HAX1 TNFRSF10B NDUFB6 MANEAL GANAB RPL7 SMC2 GOLT1B OXA1L WBP11 RARS1 OLA1 BYSL ZC3HAV1 GRWD1 RPL31 VKORC1 PGS1 PRPF4 HNRNPL NPM1 PCBP1 RPS24 FKTN COPB2 IQCB1 TMEM41A RPL23A GALNT1 BCAS2 HNRNPA0 PNPLA6 FANCD2 PXMP4 DDX41 GPRC5C HNRNPR SLC19A1 SNRPA HSPA5 CSGALNACT2 FTSJ3 CKMT1A B4GAT1 CDK1 GSS RPS6 GALNT7 TMEM192 BCAP31 RIF1 HNRNPA2B1 EEF1B2 ELAVL1 LANCL1 B4GALT7 ZFPL1 DHRS13 ERMP1 YWHAZ OTULINL RPL8 ATP5MF GALNT10 POLR2H SMIM20 SMPD4 COQ8B GLCE MBLAC2 TM9SF1 RTN4 RPS9 OPA1 TMPO ACAD9 HROB FAM3A RPL9 SCFD1 PUS7 ACTR1A NDUFA13 U2AF2 NME3 GAPDH MISO1 YIF1B MAN1A2 COPB1 ST3GAL4 FASN CEBPZ DNAJC25 KPNB1 FAM3C STOML2 NARS2 PHB2 MAN1B1 ARL10 TP53I11 MYO19 UQCC3 NAMPT GOLGA5 ASPH PEX16 GOLIM4 SRP72 RPS18 NOP56 MYH10 PAM16 NRM HNRNPUL2 PRPF6 B4GALT4 SCAP SRPK1 SELENOH CBR1 PDCD2L PHKA1 EPRS1 CXCR4 DLD SSR3 TMEM97 SYNCRIP GCN1 COX15 AGPAT1 KIAA0319L H4C1 DHX36 RPS16 UXS1 TCOF1 SMIM1 DOCK6 RPS3 DNAJB12 PSMD1 ALG3 TBC1D10B ACE LRCH4 RBBP4 ADRM1 VWA8 GALNT6 PRAF2 TMEM109 EXD2 UQCR10 BPNT2 AFG3L2 XXYLT1 CNIH4 PIGS NDUFB4 CHST12 POLG AP3B1 DROSHA LPCAT1 POLDIP3 RPL13 UQCC1 B4GALT3 GADD45GIP1 FMNL2 SF3A3 SERPINH1 SLC30A9 THEM6 NDUFB11 CDC42 FUS NARS1 NDUFAF4 TSR1 RRP12 DUS1L DHX9 NHERF1 MRPS9 COA3 GGCX DNAJA2 CHPT1 SMC1A USP7 HES4 SEC61A1 ALDOA ECSIT BCS1L PURA LETMD1 CNNM4 YBEY NIFK POMGNT1 TOP1 DIPK2A PRPF19 MMS19 ENPP1 POLRMT VIM POLR3A EXTL3 RPL22 PGAM5 MRPL40 MATR3 NDUFB5 RPS7 MGAT2 TMEM106B COXFA4 LTAP1 CCT8 RPS20 ERG28 NLRX1 MFN1 WASHC4 GPAT4 FAF2 HSPA9 ABCB7 CTCF PSMC3 STX4 ILF2 GPAA1 GLG1 VTI1A LARS1 EI24 LMF2 EIF2S1 SEC62 WDR77 NOC4L NCAPG GTPBP4 NDUFS7 HNRNPU SLC25A5 HSPA6 CLPB FANCA TYK2 HNRNPF SPTLC1 RPN1 RPS19 SLC3A2 NDUFA5 MTARC2 DUS2 IGF2BP3 RUVBL1 RPL27 CSNK1D PSMD11 AURKA RETREG3 COPZ1 RPS3A PYCR1 ALG1 CCT5 GALNT12 SLC25A3 RPL4 PIGT TRABD CYC1 PRPF8 AAR2 TOMM70 TGOLN2 LEMD2 TRMT10C RPL17 DHX30 SMARCA4 NFS1 CAND2 IMPDH2 RPL23 PRPS1 CCT4 SNRNP200 MGAT5 PRPSAP2 CPSF6 CANX IQGAP3 UGT8 LDHB NDUFA9 RPL15 POLR1A IGF2BP1 RPS25 PACC1 RPL38 DHCR7 MGAT4B JUN SIGMAR1 UGGT1 FAM120A NOC2L MTDH SF3B6 BRF1 MAN1C1 MAGED2 TMX1 HNRNPA3 SUN2 SRP9 RPA1 ARL6IP5 SART1 PPM1L RUVBL2 LYRM4 PSMD3 FUT8 TMPPE MTARC1 TMEM161A SSBP1 EHD1 DDOST EGFR SNX25 VAMP4 PPP2R5C LRRC59 SRPRB EPB41L2 CSE1L PSMC5 IGF2BP2 EPB41 KIAA2013 ENO1 SLC16A1 TMED10 GATB PXMP2 OCIAD1 SLIT2 MRPS23 SRSF3 NAA50 CBR3 SCD SNRPD2 RDX INTS3 HMOX1 ITGA3 TMEM126A DDX17 DGAT1 TOR1AIP1 RPS13 SYMPK LIN28B LCLAT1 STX18 CANT1 DDX47 NOC3L CKAP4 RPL32 ATP5PO QSOX2 HSP90AA1 SFT2D2 PHB1 TEX10 RPS2 GXYLT1 EFTUD2 PPP2R5D TRIM28 NAP1L1 COPG2 RSL1D1 NAT14 RPL27A MCAT NDUFS1 TIMM13 MRPL11 MCM3 UBA1 EPB41L3 WHR1 HNRNPAB SART3 CHPF2 RPL30 ME2 ST3GAL1 SF3B1 LARP1 NRF1 TENM3 UQCC2 SSB NMT1 REEP2 SNRPE ZFR HSPA4 TIMM50 COQ8A THRAP3 NIPSNAP1 TMEM41B RRP1 XYLT2 MTOR KTN1 MCM7 FAM241B ESF1 TPP1 SNRPD1 STEAP3 NDC1 ATM TELO2 NOP2 SEC22B PON2 DHX57 DARS2 AP2M1 BCKDK STX8 ATP5F1C DDX5 IPO7 CLTC CCAR2 EIF2S2 AURKB CLN6 PHKB APMAP MGAT4A NOP9 MRPL4 SMC3 PLOD2 TFB1M G3BP1 RBM14 SLC25A6 NME1 RER1 TECR OPA3 SRRT
